Paper: PMC8771636
Source: Rummagene, which extracts columns of genes from supplementary tables. Genes are given as human symbols even where the study used another organism, and not in the table's order.

Column: ol-23-03-13197.nxml--Unnamed_0
Caption: and may thus be a potential prognostic factor for liver cancer (Tables I and **II**)  Univariate and multivariate analyses of the influence of SLC39A mRNA levels and other factors on patient progression-free intervalVariableSLC39A1SLC39A2SLC39A3SLC39A4SLC39A5SLC39A6SLC39A7SLC39A8SLC39A9SLC39A10SLC39A11SLC39A12SLC39A13SLC39A14AgeSexT stageN stageM stageTNM stageGradeRecurrence
Genes (14): SLC39A9 SLC39A6 SLC39A13 SLC39A4 SLC39A8 SLC39A1 SLC39A3 SLC39A10 SLC39A7 SLC39A2 SLC39A14 SLC39A11 SLC39A12 SLC39A5
